Paper: PMC5483972
Source: Rummagene, which extracts columns of genes from supplementary tables. Genes are given as human symbols even where the study used another organism, and not in the table's order.

Column: v1.xml-Table_1-Nearby_gene
Genes (8): PXK STN1 ZNF208 ACYP2 TERT NAF1 RTEL1 CTC1
